Source: Rummagene, which extracts columns of genes from supplementary tables. Genes are given as human symbols even where the study used another organism, and not in the table's order.

Genes (733): MLLT6, DKC1, LASP1, TNPO3, APOBEC3C, GPT2, TOP2A, DMXL2, FAM114A1, HNRNPK, CPNE1, TRPC4AP, TMEM65, NFIX, POLR2A, CLU, NCOA4, FKBP11, TLE3, CAP1, HUWE1, PDXDC1, SRPK1, FAF2, EHD1, USP11, KDM4A, EMC1, PNPLA6, SRSF1, UBA1, TPM3, P4HTM, SDHA, ADCY6, MCM7, HSP90B1, SMC3, WRNIP1, YWHAZ, MAP4K4, BAG6, SLC39A7, SCARB2, DHX33, ERCC2, MCFD2, ENO2, SEL1L, WAC, STT3B, LAMB2, HMGB1, CCN2, DPYSL2, ITGB1, HNRNPA1, PTMA, SF3A1, MTA2, BSCL2, SLC39A14, TSPYL2, IPO9, HSPD1, DAG1, GARS1, PITPNA, LTBP4, RAD23B, ACLY, ANXA6, GLUD1, ETV5, ELAC2, ST13, GPC1, PRRC1, NFE2L1, CPT1A, AP1B1, HTT, PHIP, ACACA, PYGL, CPD, MRFAP1L1, INPPL1, MADD, CREBBP, PLOD3, TPM4, THBD, GOLGA2, PUM2, GNAI2, DOCK6, TIMP2, YWHAG, HNRNPD, PPP2CA, AHSA1, LARP1, RUSF1, CDC42BPB, VAPB, KCTD10, NUDC, VPS33B, ATP6V1B2, ACBD3, ATP6V1C2, TM9SF4, AHCTF1, INTS1, WDR1, PKM, METAP2, RAB7A, PAK4, GTF2F1, MARCHF6, QSOX1, KMT2D, TTLL12, DOK4, ARF3, GSPT1, SLC16A1, SBF1, MYH14, ZNF217, ALDH3A2, CLDND1, HNRNPH3, FAT1, LETM1, TUBB4B, DDX5, GCNT1, SRCAP, FKBP10, FKBP4, NUMA1, PTPRU, ASMTL, APP, DPF2, ARCN1, CBX6, HYOU1, GNL3, IARS1, ADD1, FLII, PIP5K1A, GCN1, FOXP1, SEC63, PLCB3, GOLM1, COPG2, SLC5A3, DDX39B, DCTN1, TACC2, GLI3, ASXL1, MED12, MRPS6, HNRNPUL2, SREBF2, KIF20A, EHBP1L1, HK1, UBE2O, SCD, PARP1, DLD, ECPAS, TM4SF1, RPL7L1, AAMP, LGMN, PDCD4, ACADVL, PEX11B, RPS6KA3, TXNDC5, EPRS1, ANO1, AP2A2, SEMA3A, AFAP1, ESYT1, SURF4, PABPN1, MINK1, TNFRSF11B, GPI, SERINC3, CCDC47, KHSRP, OCIAD1, PA2G4, LDLR, ZC3H10, NDUFS2, ADGRL1, HDAC2, CNOT3, BLTP3A, ZC3H7B, SAFB, SAE1, ARL4C, UNC13A, SERPINH1, M6PR, ACTR3, AHCYL1, HSPA5, DDB1, SRSF2, DHX15, SSRP1, GSDME, C1QBP, AGRN, FASN, LMAN1, GATAD2A, SIGLEC11, WARS1, PLBD2, TSC22D1, EHF, CTNNB1, SEPTIN2, MYH9, CKAP4, PDHA1, RNF40, SUN2, NEO1, ARID1A, SIN3A, PPT1, SLC7A1, PCYOX1, PGK1, HNRNPC, MGAT5, SPRY4, AMOTL2, CFAP298-TCP10L, TMEM53, NUCKS1, SLC3A1, UBE3A, HDLBP, ATP7A, MTDH, PEBP1, ILF3, HNRNPM, NOTCH2, COA8, XRCC5, SNRNP70, LIX1L, VTI1B, NCAPG2, SBNO1, EBNA1BP2, TOX4, NUP188, NCOA3, RAB6A, POLR2B, LAS1L, CEP295NL, OS9, NFS1, FGFRL1, LRP5, LRP10, GFPT1, YME1L1, MCL1, POLG, SLC4A5, GSE1, OPA1, CTCF, NOMO1, HNRNPH1, RAB10, MINDY2, USP7, VCP, HDAC1, NOC2L, COPG1, MYO5C, AP3D1, RBM8A, PDGFRA, CAVIN2, SEPTIN7, SEC23B, ITGA10, SACK1H, FIP1L1, NASP, SET, RANGAP1, RCN1, PFKL, RAB1A, CCAR2, GGA2, PRKAR1A, SKIC2, ID4, NLGN2, U2AF2, LONP1, SPAG5, PYGB, GEMIN5, PDCD6, MBP, EDC4, HECTD1, CPSF2, NSFL1C, KIF5B, NDUFS1, PLOD1, PLEKHB2, HSPA9, EP300, KDM5C, ACTB, CAPRIN1, WDR6, ATN1, UBQLN1, MPRIP, DNAJC11, PLCG1, ATP1A1, ROCK2, SNX27, DNAJC8, TNFRSF10D, CPOX, CRIM1, SON, EGFR, TAF15, GANAB, PSMD1, UBE2K, MAP4, ERBB3, PCSK9, APLP2, ENTPD6, SLC7A5, NCAPD2, CCT5, RDH11, SPTLC2, SPAG9, KLC1, CNOT1, RNF220, IDH3A, CORO1B, YARS1, TSGA13, BRD2, NISCH, CFAP298, CANX, CPSF1, FBLN2, NUCLEOLIN, PMPCA, TJP1, EML4, IWS1, SERINC1, EIF4G1, YBX1, RAB11A, RUFY2, NFIC, GGNBP2, KPNB1, PTPN11, MLEC, DNAJA1, RCC2, HS6ST1, HSP90AB1, ATP2A2, TARS1, FSTL1, EIF4B, ZBTB7A, ERBB2, WNK1, PRNP, CCN1, DUSP4, AFG3L2, XPO1, MIA3, PABPC1, PGRMC2, ANP32A, HNRNPUL1, SEC16A, HNRNPU, RBM12, NFKB2, LRRC59, PI4KA, HNRNPDL, NOTCH1, CYFIP1, UBE2H, LOXL3, DPP3, PDIA4, MAPRE1, MRFAP1, NACC1, AP1M1, POM121, PELP1, HSD17B12, FOXK1, OGA, MTOR, AP2B1, APEH, TMED10, ACIN1, GPD2, AHNAK, PPM1B, FUS, KLC2, NUCB1, MELTF, NUDT9, EIF4H, RAN, ACTN1, ASPH, ATP6V1G2, CFH, PDS5A, TCF4, MARS1, OGDH, EIF4E3, CSNK2A1, HK2, MRPL16, PRPF8, TACC3, GIT1, DDX17, ZNF316, DUSP6, SEPTIN11, PSMD4, SRRM2, YY1, SERBP1, GALNT2, LAMP1, PRC1, TBL3, CELSR2, KANK1, RMND5A, IMMT, MCOLN1, ABCA2, HDGF, NF1, P4HB, CDC37, TERF2IP, SNRNP200, NSUN2, FUBP1, MYH10, HACD3, STIP1, ARL6IP1, ADAM10, SRPRA, PSMC3, OGDHL, TMEM109, DOCK1, PDIA3, TSPYL1, INF2, HIRA, KEAP1, TMBIM6, AARS1, NARS1, LMNB1, PLXNA1, HSPA4, EIF2AK1, FLNB, TOP2B, CDC25B, BLTP2, GDI1, USP47, HNRNPR, CORO1C, CCND1, CALR, LPCAT1, COPB2, SF3B3, SEC24C, DYNC1H1, FGFR1, NUP210, PAICS, DOCK7, MED16, PPP6R3, LARS1, ABCA3, GAPVD1, COPA, SYNCRIP, MYO1C, CNBP, PIEZO1, GNAS, QKI, TRIM44, ARHGDIA, DNM2, ZNHIT6, EARS2, UBE2R2, USP5, CCT7, MAT2A, VARS1, EIF2S2, BAZ2A, HLA-E, HSD17B4, DNAAF10, SRSF5, IRX2, HCFC1, SLC38A2, CD93, PFKP, ABCC1, IRS1, HMGB2, FADS1, ANAPC7, PPP6R1, EIF3B, MAST2, PDIA6, HNRNPA2B1, CLUH, VCL, CYB5R3, SOX9, BCL2L2, SEZ6L2, ALDH1B1, NUP62, CDV3, TSLIG3B, PRUNE2, RAB3GAP1, PSMD7, DCAF8, TUBB, CSF1, CALU, EIF3A, ACTN4, TBC1D9B, TM9SF3, CPSF6, DNAJB11, CMIP, SF1, ADAR, PHGDH, NCBP2, FAM120A, DHRS2, BMP10, MICAL2, STAT3, LIPA, ZNFX1, CTSL, ATP11A, KDM3B, PEX19, TP53BP1, PTPRF, GLS, C22orf39, SEPTIN9, DDX3X, SNX14, ACSBG1, UBE2Z, TMPO, ADNP, DNAJC7, PPP5C, ECE1, TAOK1, TM9SF2, SPTAN1, TRRAP, GYS1, PTPRCAP, GSR, BCL2L2-PABPN1, NEK9, CSNK1D, TBC1D14, MFN2, XRCC6, SF3B2, TCP10L, COLGALT1, SARS1, PRRC2A, DND1, GLI2, ARFGEF2, FUBP3, TPP1, HARS1, PSMD2, CAD, HNRNPA3, TGFBR3, PLXNB2, USP22, STRADA, LTO1, HADHA, NET1, RAB21, PPP1R9B, SMU1, GAK, CTTN, IGF2R, SCRIB, DNAJA2, TSC2, EID1, GLG1, ALDH7A1, OSBP, USP9X, KIF1C, SRSF11, HSP90AA1, TRIM33, PSMD12, PRKCSH, PRKDC, GBF1, CLSTN1, ACTR2, PDCD2L, MAGED2, WDR26, SYMPK, TAF4, SDF4, APMAP, PRPF19, GRB2, PPP3R1, DHCR24, HNRNPAB, SMARCA4, KLF3, FZR1, LGALS3BP, ANP32B, GTF3C1, QRICH1, CARM1, LMNB2, AHCYL2, PTPRS, RSKR, SSBP3, CNP, UBR4, MAPK1, PSAP, CSDE1, FOXRED2, TMEM265, STRN4, DNAL4, BLOC1S5
Column: 41388_2023_2610_MOESM11_ESM.xlsx-Sheet1-Supplementary_Table_S4_The_mRNAs_that_may_interact_with_caprin-1_by_RIP_sequencing
Caption: and subsequently analyzed for GO and KEGG enrichment (Fig. 6A, B and Supplementary Table **S4**)  Supplementary Table S4

Genes (732): ITGA10, IDH3A, PHIP, LRRC59, TSLIG3B, HNRNPK, NASP, HNRNPA3, HNRNPD, SRRM2, SEPTIN11, GPC1, FKBP4, LPCAT1, RPL7L1, EHD1, SMC3, PDXDC1, CTCF, WDR6, TM9SF3, CNOT1, XRCC6, BSCL2, PELP1, ARL4C, DDX5, HIRA, RNF220, LIPA, SEC24C, ALDH7A1, SPAG9, HNRNPR, APLP2, GPI, EID1, NSUN2, PFKL, OGA, POLG, EP300, INTS1, ROCK2, DOCK1, EHF, RPS6KA3, LOXL3, NCOA4, NF1, MAST2, ASPH, NDUFS2, APEH, GNAI2, TM9SF4, CFAP298, MAPK1, HYOU1, SCRIB, MELTF, COA8, DNAJC11, PYGL, LTO1, CFH, DHX33, TLE3, HUWE1, PABPN1, VPS33B, TCF4, TAF15, PTPRCAP, ANP32B, ERBB2, MRPL16, WRNIP1, SLC3A1, FLNB, MARS1, ARID1A, ADD1, STIP1, LMAN1, SLC38A2, GLI2, GLI3, HNRNPA2B1, TBC1D9B, HNRNPDL, ATP2A2, PTMA, DCTN1, TOP2A, TPM4, CDC42BPB, COPG1, CPD, UBE2Z, ANXA6, TMEM53, PTPN11, ECE1, GSE1, ARF3, PDIA3, SEC16A, HSP90AB1, HNRNPH1, PAICS, TNFRSF10D, DHCR24, HDAC1, TM4SF1, PLOD3, YY1, LMNB1, BAG6, MCFD2, SLC7A1, SEC23B, AAMP, PLCG1, RAB10, HCFC1, PDIA6, SPTAN1, SF1, SDF4, NET1, DPYSL2, PRUNE2, YME1L1, FGFRL1, FBLN2, CCT5, AHNAK, WARS1, VCP, FSTL1, PTPRF, ERBB3, MLEC, EGFR, FASN, MCOLN1, SRPK1, SPRY4, GRB2, FZR1, MINK1, TSC2, ANO1, TACC2, IRX2, HK2, CCN1, AGRN, SRSF1, KLF3, NUP62, POLR2A, PGRMC2, SEMA3A, USP5, CCDC47, LTBP4, SEL1L, PPP5C, BLTP3A, PDGFRA, SACK1H, GNAS, FAT1, MTA2, NUCKS1, MAPRE1, DOCK7, USP22, HSPA4, GYS1, TRPC4AP, INPPL1, KDM4A, DDB1, CDV3, ADNP, CAVIN2, RMND5A, NUCLEOLIN, PRPF19, CDC25B, PLCB3, AHCYL1, SMU1, TSPYL2, TARS1, GALNT2, PEX19, FAM114A1, SRSF5, SERBP1, AHCYL2, HLA-E, HMGB1, PDCD6, COPA, EIF4H, ZNFX1, ABCA2, SEPTIN7, QSOX1, SPTLC2, SON, PRPF8, TAOK1, SAFB, AHCTF1, CALR, ENTPD6, RNF40, PMPCA, UBE3A, TXNDC5, HDLBP, PTPRU, ABCC1, COPB2, SNX27, VARS1, IGF2R, RCN1, FOXP1, SBNO1, PTPRS, TRRAP, PSAP, MINDY2, SEC63, TSC22D1, CPSF2, TOX4, PPM1B, GSPT1, APP, PRC1, MAGED2, DHRS2, KPNB1, PGK1, FLII, GLG1, KLC1, MYH14, SF3B2, NEK9, GATAD2A, YARS1, PLXNA1, YBX1, TPP1, EHBP1L1, CORO1C, CCAR2, SET, DDX3X, SLC4A5, RBM8A, CPOX, CANX, NEO1, HNRNPUL2, MLLT6, ERCC2, KMT2D, ZNF316, ST13, DHX15, UBE2O, TMEM65, MCM7, ATN1, KCTD10, CSDE1, FKBP11, LONP1, MED12, NOC2L, HECTD1, PPP2CA, GSDME, NOMO1, ACIN1, PEX11B, CLDND1, TMPO, GLUD1, RAB3GAP1, GANAB, EIF4B, FAF2, KHSRP, TUBB, RSKR, BCL2L2-PABPN1, SCD, SRPRA, PABPC1, FOXK1, NCAPG2, GGA2, NUP210, GOLGA2, HACD3, NFS1, CORO1B, CTSL, TCP10L, NUMA1, KDM5C, PLOD1, CPNE1, ZBTB7A, AP2A2, NUDC, NUDT9, AMOTL2, HNRNPU, PSMD2, FAM120A, PPP6R3, KLC2, NDUFS1, OCIAD1, TACC3, GCNT1, CCN2, SBF1, RAD23B, PHGDH, CSF1, STRN4, ANP32A, SAE1, TIMP2, RBM12, CSNK1D, MADD, ZNHIT6, DPF2, INF2, OGDHL, NFE2L1, SERINC3, AFG3L2, SARS1, TMBIM6, ATP6V1C2, UBE2K, BRD2, GAPVD1, DLD, DNAJA1, MYH9, MPRIP, SEPTIN2, NISCH, SLC39A14, IMMT, CAD, BLTP2, PLBD2, MIA3, TNFRSF11B, CKAP4, UBE2H, CMIP, SURF4, GEMIN5, STT3B, SLC5A3, SNRNP70, COLGALT1, PSMD7, YWHAG, SERPINH1, LIX1L, LRP5, GDI1, GLS, UBE2R2, CAP1, DAG1, OS9, NARS1, SMARCA4, DNAL4, VTI1B, MICAL2, METAP2, ALDH3A2, ATP6V1G2, PRNP, AHSA1, GCN1, NLGN2, ALDH1B1, SRCAP, NCOA3, BAZ2A, ATP1A1, PDCD4, ATP11A, DNAJC8, ZC3H7B, GGNBP2, OSBP, NUCB1, LETM1, QRICH1, CPSF6, DKC1, MAP4K4, IPO9, GIT1, MRPS6, PPT1, DMXL2, DNM2, P4HTM, SYNCRIP, RUSF1, KEAP1, EML4, FUBP3, PUM2, EARS2, CRIM1, HNRNPM, COPG2, CPT1A, WDR1, TP53BP1, QKI, ABCA3, GAK, BMP10, DNAJC7, PSMC3, PARP1, HNRNPH3, MCL1, DPP3, THBD, MFN2, GBF1, MAP4, BLOC1S5, HS6ST1, RAB21, CLU, PFKP, MARCHF6, CNP, RANGAP1, SUN2, ZC3H10, PYGB, OPA1, PRRC2A, CAPRIN1, SLC7A5, LAMB2, PI4KA, IRS1, PAK4, ACSBG1, ECPAS, WAC, PKM, CBX6, SCARB2, CCT7, ACLY, CREBBP, GTF2F1, SREBF2, POLR2B, TM9SF2, PRKDC, FGFR1, USP47, MTOR, M6PR, UBQLN1, ASXL1, SERINC1, APMAP, IWS1, TRIM44, TNPO3, STRADA, LAMP1, HNRNPC, RUFY2, PITPNA, STAT3, MRFAP1, FUS, IARS1, CTNNB1, GPD2, SLC16A1, EDC4, LGMN, SF3A1, MYO5C, SOX9, AP3D1, RAN, VAPB, PEBP1, SDHA, EIF2AK1, ATP6V1B2, DNAAF10, UNC13A, GPT2, ID4, CCND1, FIP1L1, MGAT5, NOMO2, ACTB, NFKB2, KDM3B, PPP3R1, ARL6IP1, SNX14, DDX17, RAB7A, CLSTN1, NOTCH1, DDX39B, CPSF1, GFPT1, DOCK6, PNPLA6, ELAC2, ACBD3, SRSF2, TBL3, MED16, CARM1, MTDH, VCL, EBNA1BP2, SEPTIN9, HNRNPA1, TERF2IP, PPP1R9B, HMGB2, TSPYL1, FUBP1, USP7, NSFL1C, PDS5A, HSP90AA1, WDR26, ACTN1, BCL2L2, POM121, CYFIP1, MBP, YWHAZ, ENO2, ESYT1, CDC37, NFIC, CALU, DYNC1H1, HNRNPAB, HNRNPUL1, DCAF8, PIEZO1, ATP7A, AARS1, RAB1A, UBR4, HSP90B1, RCC2, SKIC2, DND1, SLC39A7, ZNF217, HADHA, SRSF11, PSMD12, RAB6A, EIF4E3, SIGLEC11, KIF1C, MYH10, ADAR, U2AF2, P4HB, EIF3A, HDGF, LRP10, PRRC2B, ARFGEF2, TSGA13, GNL3, PDIA4, KIF5B, FKBP10, MRFAP1L1, NOTCH2, ARCN1, TUBB4B, SSRP1, C1QBP, GTF3C1, PDHA1, PRRC1, HSPD1, CTTN, PIP5K1A, TOP2B, CELSR2, C22orf39, SIN3A, ACTR2, DNAJA2, NFIX, ARHGDIA, HSPA9, APOBEC3C, TAF4, EIF2S2, DUSP4, SEZ6L2, GARS1, LAS1L, ACADVL, USP11, CD93, KIF20A, PPP6R1, HSD17B12, TPM3, LGALS3BP, SF3B3, EMC1, NCAPD2, GOLM1, SPAG5, CNBP, HSPA5, PLEKHB2, PSMD1, PDCD2L, MAT2A, ADAM10, LASP1, TTLL12, TMED10, OGDH, HK1, SNRNP200, TRIM33, AP1B1, HDAC2, HTT, SSBP3, PSMD4, PLXNB2, ANAPC7, NUP188, ACTR3, USP9X, CLUH, PA2G4, ACACA, GSR, AP1M1, CSNK2A1, EIF4G1, ILF3, RAB11A, ASMTL, XRCC5, ITGB1, FADS1, DOK4, FOXRED2, PRKCSH, EIF3B, DUSP6, NACC1, NCBP2, LARP1, TMEM109, AFAP1, KANK1, CNOT3, WNK1, TBC1D14, UBA1, PCYOX1, ADCY6, DNAJB11, EPRS1, RDH11, XPO1, SYMPK, AP2B1, ACTN4, HSD17B4, LDLR, PRKAR1A, CYB5R3, LARS1, ETV5, MYO1C, ADGRL1, TJP1, TGFBR3, PCSK9, LMNB2, HARS1
Column: 41388_2023_2610_MOESM11_ESM.xlsx-Sheet1-Unnamed_1
Caption: and subsequently analyzed for GO and KEGG enrichment (Fig. 6A, B and Supplementary Table **S4**)  Supplementary Table S4

Genes (20): EIF3C, DIS3L2, DCD, CAPRIN1, MOV10, XRN2, EXOSC10, ABCF1, MTHFD1L, PRPF6, ATP5F1B, DHX36, PRSS1, HNRNPU, DSG1, SND1, CDC5L, GTF3C3, ATP5F1A, NUCLEOLIN
Column: 41388_2023_2610_MOESM9_ESM.xlsx-Sheet1-Supplementary_Table_S2_21_candidate_proteins_that_may_interact_with_circIPO7
Caption: identified with the criteria of circIPO7 probe/oligo probe >1.5 (Fig. 3A and Supplementary Table **S2**)  Supplementary Table S2

Genes (11): IRS1, CCND1, EGFR, ERBB3, ITGB1, MAPK1, PDGFRA, ERBB2, TSC2, MTOR, FGFR1
Column: 41388_2023_2610_MOESM12_ESM.xlsx-Sheet1-Supplementary_Table_S5_The_mRNAs_enriched_in_the_PI3K-Akt_signaling_pathway_that_may_interact_with_caprin-1
Caption: RIP assay, were selected as candidates for further validation (Fig. 6D and Supplementary Table **S5**)  Supplementary Table S5

Paper: PMC10038803
